Source: Rummagene, which extracts columns of genes from supplementary tables. Genes are given as human symbols even where the study used another organism, and not in the table's order.

Genes (151): GRB10 SFTPD FAM151A FBP1 RRM2 SEMA6B EDN3 BTNL3 MTHFD2 LGI4 RELL1 SPON2 APOA2 DCTN6 TNFSF11 ELL2 NCAPG SDC4 INSRR FUOM CDCA2 SLC1A4 TAMALIN NAB2 SAMSN1 TMEM119 MUC19 PLAAT5 CENPU SH3PXD2B RASAL2 ESPL1 MYBL2 CLCF1 ENC1 DEPDC1 CYP1B1 GAS2L3 NCAPH GRM2 IFI27 GALNT5 DUSP4 STEAP3 HIC1 CATSPERD JAG1 MUC1 SPRED2 FFAR4 IL10 GADD45A ADAM9 USP46 NT5DC2 TXNDC11 CDKN1A TTC9B ZNF697 TOMM40L BFSP2 ARVCF NEK2 EMP1 NTRK1 RTL8B RAPSN TUBB6 STAC MAP1B CERCAM MN1 HMOX1 KIFC1 CD177 KCNN3 SHCBP1 ADGRE1 CDK1 DDX43 BNC2 CLEC18B NECTIN4 EHMT1 SMAD7 ARRDC4 SLC26A5 ID2 C17orf58 CDCA7 S100A10 CCL27 BHLHE40 CHST13 RGS13 PLTP TMEM51 PBK PHLDA1 UPP1 ZBTB43 ID1 PER1 TKTL2 TBC1D12 JPH4 TINCR SLC7A5 JUN DDIT4 PDGFRB PRG2 CHEK1 VSIG4 SLC35E4 THBD ADGRE2 HASPIN RAB34 BRICD5 COL13A1 LDHD MGP TNFRSF12A LGALS3 IGFBP7 MTUS2 FBN1 NIBAN2 PRR7 HES1 GPR146 B4GALT2 SH3D19 MORN2 HMGB3 DHCR24 FNDC7 LDLR HRH4 OAF COLEC12 FAM124B CYSLTR2 PDE4D KLF10 CEBPA FLVCR2 RHOU P2RY2 S1PR2
Column: 41598_2021_83110_MOESM3_ESM.xlsx-upegulated_gene-List_of_upregulated_genes_cutoff_5_value_and_1_of_log2FoldChange
Caption: mononuclear cells (PBMCs) could be used to identify gene expression changes in patients following SARS-CoV-**2**  Supplementary Table 2

Genes (73): CBR3 FAM86B1 BTNL8 ACVR2B CA6 C16orf89 C21orf140 LDLRAP1 MEIS1 TNFAIP6 RARB NUP62CL FAM227A FUT2 NOG TRABD2A NAPSA GNAL MTUS1 AMIGO1 MPPED2 LRRN3 FHDC1 PDE9A TMEM220 SERPINE2 ADAMTS6 OBSCN SSTR3 FAM171A1 ARMC9 SMARCA1 ZNF572 CDH4 GDF9 GDAP1L1 ZNF239 LCA5 GAS2 BTLA DNAH6 ADAMTS16 ATP8A2 ZNF677 ENTHD1 SLC22A17 KCNJ15 TMEM272 MAP7D2 USP44 LCN10 CKMT2 TMEM252 ZNF681 RLN2 DEPDC4 SLC16A10 DSC1 SLC38A11 NT5E CPEB1 TIAM2 ZNF157 GK IFIT2 DISP2 CXADR HYKK H3C4 XG ATG9B HEPH SHISA2
Column: 41598_2021_83110_MOESM3_ESM.xlsx-downregulated_gene-List_of_downregulated_genes_cutoff_5_value_and_1_of_log2FoldChange
Caption: mononuclear cells (PBMCs) could be used to identify gene expression changes in patients following SARS-CoV-**2**  Supplementary Table 2

Genes (9): CDK1 DDIT4 CDKN1A JAG1 SLC7A5 SMAD7 JUN BHLHE40 LDLR
Column: 41598_2021_83110_MOESM3_ESM.xlsx-GSEA-hallmark-Unnamed_6
Caption: mononuclear cells (PBMCs) could be used to identify gene expression changes in patients following SARS-CoV-**2**  Supplementary Table 2

Genes (13): DDIT4 CDKN1A MUC1 EMP1 SLC7A5 PDGFRB CDK1 THBD TNFRSF12A ID1 ESPL1 GADD45A JUN
Column: 41598_2021_83110_MOESM3_ESM.xlsx-GSEA-hallmark-Unnamed_7
Caption: mononuclear cells (PBMCs) could be used to identify gene expression changes in patients following SARS-CoV-**2**  Supplementary Table 2

Genes (15): SLC7A5 ESPL1 PHLDA1 LDLR CHEK1 SDC4 MTHFD2 P2RY2 PDGFRB GADD45A LGALS3 PRG2 JUN SLC1A4 KLF10
Column: 41598_2021_83110_MOESM3_ESM.xlsx-GSEA-hallmark-Unnamed_8
Caption: mononuclear cells (PBMCs) could be used to identify gene expression changes in patients following SARS-CoV-**2**  Supplementary Table 2

Genes (15): CHEK1 IL10 MUC1 JAG1 SMAD7 HMOX1 GADD45A HMGB3 SLC1A4 MTHFD2 RRM2 CDKN1A BHLHE40 TNFRSF12A ID2
Column: 41598_2021_83110_MOESM3_ESM.xlsx-GSEA-hallmark-Unnamed_9
Caption: mononuclear cells (PBMCs) could be used to identify gene expression changes in patients following SARS-CoV-**2**  Supplementary Table 2

Genes (12): SDC4 ID1 HMOX1 BHLHE40 MYBL2 HMGB3 PDGFRB DDIT4 IL10 LDLR KLF10 ADGRE1
Column: 41598_2021_83110_MOESM3_ESM.xlsx-GSEA-hallmark-Unnamed_10
Caption: mononuclear cells (PBMCs) could be used to identify gene expression changes in patients following SARS-CoV-**2**  Supplementary Table 2

Genes (11): SLC7A5 HES1 UPP1 ID2 MYBL2 TNFRSF12A SDC4 LDLR SPRED2 MAP1B HMOX1
Column: 41598_2021_83110_MOESM3_ESM.xlsx-GSEA-hallmark-Unnamed_11
Caption: mononuclear cells (PBMCs) could be used to identify gene expression changes in patients following SARS-CoV-**2**  Supplementary Table 2

Genes (10): ID2 FBP1 S100A10 TNFSF11 NEK2 P2RY2 FBN1 DDIT4 EMP1 MTHFD2
Column: 41598_2021_83110_MOESM3_ESM.xlsx-GSEA-hallmark-Unnamed_12
Caption: mononuclear cells (PBMCs) could be used to identify gene expression changes in patients following SARS-CoV-**2**  Supplementary Table 2

Genes (7): CEBPA PHLDA1 SLC1A4 RASAL2 MGP SMAD7 RRM2
Column: 41598_2021_83110_MOESM3_ESM.xlsx-GSEA-hallmark-Unnamed_13
Caption: mononuclear cells (PBMCs) could be used to identify gene expression changes in patients following SARS-CoV-**2**  Supplementary Table 2

Genes (6): KLF10 DEPDC1 LGALS3 STEAP3 DHCR24 PBK
Column: 41598_2021_83110_MOESM3_ESM.xlsx-GSEA-hallmark-Unnamed_14
Caption: mononuclear cells (PBMCs) could be used to identify gene expression changes in patients following SARS-CoV-**2**  Supplementary Table 2

Genes (14): S1PR2 LGALS3 PDGFRB ID2 JUN IL10 PDE4D HMOX1 SMAD7 TNFSF11 CDKN1A NTRK1 CEBPA HES1
Column: 41598_2021_83110_MOESM3_ESM.xlsx-GSEA-GO-Unnamed_7
Caption: mononuclear cells (PBMCs) could be used to identify gene expression changes in patients following SARS-CoV-**2**  Supplementary Table 2

Genes (20): PDE4D HES1 CDKN1A HMOX1 SDC4 PER1 GADD45A SFTPD LGALS3 EDN3 S1PR2 PDGFRB IL10 SMAD7 SH3PXD2B CLCF1 CDK1 TNFSF11 ID1 JUN
Column: 41598_2021_83110_MOESM3_ESM.xlsx-GSEA-GO-Unnamed_8
Caption: mononuclear cells (PBMCs) could be used to identify gene expression changes in patients following SARS-CoV-**2**  Supplementary Table 2

Genes (24): SDC4 JUN TNFSF11 PDE4D NAB2 IL10 ADAM9 VSIG4 PER1 LGALS3 SMAD7 FFAR4 CHEK1 LDLR SFTPD S100A10 USP46 CDK1 NTRK1 PDGFRB SPRED2 SAMSN1 CDKN1A HES1
Column: 41598_2021_83110_MOESM3_ESM.xlsx-GSEA-GO-Unnamed_9
Caption: mononuclear cells (PBMCs) could be used to identify gene expression changes in patients following SARS-CoV-**2**  Supplementary Table 2

Genes (26): CCL27 MAP1B EDN3 JUN NEK2 PER1 DDIT4 CDKN1A CDK1 HMGB3 PBK CYP1B1 TMEM119 HES1 ADAM9 SDC4 HMOX1 IL10 VSIG4 SMAD7 S1PR2 FBN1 TNFSF11 MUC1 ID2 PDGFRB
Column: 41598_2021_83110_MOESM3_ESM.xlsx-GSEA-GO-Unnamed_10
Caption: mononuclear cells (PBMCs) could be used to identify gene expression changes in patients following SARS-CoV-**2**  Supplementary Table 2

Genes (23): IL10 CDKN1A NTRK1 THBD PBK CEBPA ADAM9 ID1 EDN3 NCAPH MUC1 LGALS3 JUN GADD45A SMAD7 LDLR HMOX1 ID2 SFTPD PER1 SDC4 CDK1 PDE4D
Column: 41598_2021_83110_MOESM3_ESM.xlsx-GSEA-GO-Unnamed_11
Caption: mononuclear cells (PBMCs) could be used to identify gene expression changes in patients following SARS-CoV-**2**  Supplementary Table 2

Genes (27): HES1 SMAD7 S1PR2 VSIG4 SDC4 CLCF1 ID1 HASPIN EDN3 SLC26A5 CDKN1A SPRED2 IL10 HMGB3 PDE4D JUN LGALS3 DDIT4 THBD COLEC12 NTRK1 JAG1 HMOX1 ID2 ADAM9 CYP1B1 PDGFRB
Column: 41598_2021_83110_MOESM3_ESM.xlsx-GSEA-GO-Unnamed_12
Caption: mononuclear cells (PBMCs) could be used to identify gene expression changes in patients following SARS-CoV-**2**  Supplementary Table 2

Genes (29): TNFSF11 PDE4D JUN EDN3 ID1 FFAR4 S1PR2 HMGB3 IGFBP7 CYP1B1 VSIG4 ESPL1 MAP1B CDKN1A PDGFRB CEBPA SMAD7 NIBAN2 PBK LDLR DUSP4 SFTPD LGALS3 JAG1 SPON2 CDK1 HMOX1 MUC19 HES1
Column: 41598_2021_83110_MOESM3_ESM.xlsx-GSEA-GO-Unnamed_13
Caption: mononuclear cells (PBMCs) could be used to identify gene expression changes in patients following SARS-CoV-**2**  Supplementary Table 2

Genes (31): CYP1B1 GADD45A MAP1B NEK2 DUSP4 SH3PXD2B MUC1 ID1 LGALS3 DDIT4 CLCF1 SFTPD VSIG4 KIFC1 NIBAN2 CDK1 JAG1 PDGFRB HMOX1 IGFBP7 TMEM119 SAMSN1 S1PR2 TNFSF11 APOA2 PBK THBD EDN3 HES1 ADAM9 KLF10
Column: 41598_2021_83110_MOESM3_ESM.xlsx-GSEA-GO-Unnamed_14
Caption: mononuclear cells (PBMCs) could be used to identify gene expression changes in patients following SARS-CoV-**2**  Supplementary Table 2

Genes (31): PDGFRB DHCR24 VSIG4 JAG1 COLEC12 GADD45A MYBL2 CDK1 CDKN1A EDN3 PDE4D HRH4 MAP1B SMAD7 ADAM9 CD177 S1PR2 NIBAN2 TNFSF11 SH3PXD2B S100A10 KLF10 HES1 LDLR PER1 CYP1B1 ID1 TMEM119 LGALS3 SAMSN1 ID2
Column: 41598_2021_83110_MOESM3_ESM.xlsx-GSEA-GO-Unnamed_15
Caption: mononuclear cells (PBMCs) could be used to identify gene expression changes in patients following SARS-CoV-**2**  Supplementary Table 2

Genes (33): FFAR4 SDC4 HMOX1 EHMT1 SH3PXD2B RASAL2 DDIT4 ID2 PDGFRB LDLR CEBPA FBP1 SAMSN1 KLF10 COL13A1 SMAD7 THBD HRH4 TNFRSF12A MAP1B NCAPG PDE4D ADAM9 NTRK1 HES1 MUC1 TNFSF11 HMGB3 S100A10 CDK1 EDN3 GADD45A ADGRE2
Column: 41598_2021_83110_MOESM3_ESM.xlsx-GSEA-GO-Unnamed_16
Caption: mononuclear cells (PBMCs) could be used to identify gene expression changes in patients following SARS-CoV-**2**  Supplementary Table 2

Genes (37): S1PR2 NTRK1 CYP1B1 RELL1 FBP1 CEBPA PDGFRB CLCF1 VSIG4 SFTPD TMEM119 GADD45A ADAM9 KLF10 SPRED2 CHEK1 APOA2 PER1 IL10 CCL27 USP46 SDC4 SMAD7 SHCBP1 ID1 LGALS3 TNFSF11 EDN3 PBK LDLR MGP JUN HES1 THBD FFAR4 CDKN1A JAG1
Column: 41598_2021_83110_MOESM3_ESM.xlsx-GSEA-GO-Unnamed_17
Caption: mononuclear cells (PBMCs) could be used to identify gene expression changes in patients following SARS-CoV-**2**  Supplementary Table 2

Genes (31): EDN3 DDIT4 MAP1B SMAD7 RELL1 MUC1 IFI27 FBN1 ID1 GADD45A P2RY2 NEK2 IL10 INSRR SDC4 PDE4D HRH4 CD177 TNFSF11 DUSP4 ID2 SLC7A5 SAMSN1 NTRK1 JUN CDKN1A MN1 HMOX1 ESPL1 PDGFRB ADAM9
Column: 41598_2021_83110_MOESM3_ESM.xlsx-GSEA-GO-Unnamed_18
Caption: mononuclear cells (PBMCs) could be used to identify gene expression changes in patients following SARS-CoV-**2**  Supplementary Table 2

Genes (29): ID2 PDE4D HASPIN CDK1 FFAR4 PBK NEK2 LDLR CDKN1A KIFC1 LGALS3 HMOX1 MUC1 CCL27 JAG1 CEBPA ADGRE2 PER1 CLCF1 SLC26A5 GADD45A IL10 ADAM9 HES1 DDIT4 ID1 THBD EDN3 JUN
Column: 41598_2021_83110_MOESM3_ESM.xlsx-GSEA-GO-Unnamed_19
Caption: mononuclear cells (PBMCs) could be used to identify gene expression changes in patients following SARS-CoV-**2**  Supplementary Table 2

Genes (34): DDIT4 CDKN1A HMGB3 EDN3 HMOX1 NIBAN2 FBP1 ADAM9 SFTPD TNFRSF12A PDE4D NTRK1 CHEK1 THBD MUC1 FFAR4 SPRED2 NCAPH CLCF1 MYBL2 PDGFRB CEBPA GRB10 SAMSN1 RELL1 LGALS3 CATSPERD JUN HES1 CYP1B1 PRR7 FBN1 KLF10 ID2
Column: 41598_2021_83110_MOESM3_ESM.xlsx-GSEA-GO-Unnamed_20
Caption: mononuclear cells (PBMCs) could be used to identify gene expression changes in patients following SARS-CoV-**2**  Supplementary Table 2

Genes (31): NEK2 ENC1 MAP1B CEBPA HRH4 SHCBP1 IL10 CLCF1 NTRK1 IGFBP7 DUSP4 VSIG4 LGALS3 FBN1 JAG1 SFTPD NIBAN2 CDKN1A TNFRSF12A APOA2 MUC1 SDC4 CD177 PDGFRB LDLR RHOU CDK1 DDIT4 PDE4D TNFSF11 ID2
Column: 41598_2021_83110_MOESM3_ESM.xlsx-GSEA-GO-Unnamed_21
Caption: mononuclear cells (PBMCs) could be used to identify gene expression changes in patients following SARS-CoV-**2**  Supplementary Table 2

Genes (28): SMAD7 ID2 SEMA6B EDN3 TNFRSF12A CLCF1 P2RY2 HMOX1 APOA2 ADGRE2 NTRK1 ID1 MAP1B ADAM9 SLC26A5 DDIT4 SFTPD DHCR24 CD177 LDLR SPON2 ESPL1 PBK THBD KLF10 NAB2 HASPIN S1PR2
Column: 41598_2021_83110_MOESM3_ESM.xlsx-GSEA-GO-Unnamed_22
Caption: mononuclear cells (PBMCs) could be used to identify gene expression changes in patients following SARS-CoV-**2**  Supplementary Table 2

Genes (29): SH3D19 DUSP4 CEBPA NTRK1 THBD TMEM119 TNFRSF12A PER1 DDIT4 KIFC1 SEMA6B S100A10 SFTPD RELL1 VSIG4 ADGRE2 SDC4 ID2 NCAPH COLEC12 LGALS3 CYP1B1 SH3PXD2B SAMSN1 APOA2 SPON2 CDKN1A CATSPERD CLCF1
Column: 41598_2021_83110_MOESM3_ESM.xlsx-GSEA-GO-Unnamed_23
Caption: mononuclear cells (PBMCs) could be used to identify gene expression changes in patients following SARS-CoV-**2**  Supplementary Table 2

Genes (28): INSRR SPRED2 HMGB3 RASAL2 ID1 APOA2 SEMA6B SFTPD CD177 RHOU PER1 HMOX1 MYBL2 JAG1 CLCF1 MUC19 HRH4 VSIG4 SH3PXD2B PRR7 FUOM SLC26A5 MAP1B ARRDC4 NAB2 ENC1 S100A10 MUC1
Column: 41598_2021_83110_MOESM3_ESM.xlsx-GSEA-GO-Unnamed_24
Caption: mononuclear cells (PBMCs) could be used to identify gene expression changes in patients following SARS-CoV-**2**  Supplementary Table 2

Genes (29): FFAR4 HMGB3 IGFBP7 NTRK1 BTNL3 CATSPERD HRH4 DDIT4 GADD45A TUBB6 ESPL1 ADGRE2 PER1 ARRDC4 CYP1B1 JUN FBN1 CD177 SLC26A5 NIBAN2 BHLHE40 GRB10 ENC1 PBK JPH4 NCAPG S100A10 P2RY2 VSIG4
Column: 41598_2021_83110_MOESM3_ESM.xlsx-GSEA-GO-Unnamed_25
Caption: mononuclear cells (PBMCs) could be used to identify gene expression changes in patients following SARS-CoV-**2**  Supplementary Table 2

Genes (27): ID2 PDE4D NAB2 CLCF1 PRR7 KIFC1 CCL27 SLC7A5 SPRED2 SEMA6B ADGRE2 TMEM119 PRG2 MAP1B TNFSF11 PER1 PDGFRB THBD TUBB6 CATSPERD PBK FBN1 GAS2L3 GRB10 HRH4 FFAR4 IGFBP7
Column: 41598_2021_83110_MOESM3_ESM.xlsx-GSEA-GO-Unnamed_26
Caption: mononuclear cells (PBMCs) could be used to identify gene expression changes in patients following SARS-CoV-**2**  Supplementary Table 2

Genes (27): NIBAN2 ID2 DEPDC1 RRM2 FUOM JAG1 SAMSN1 EDN3 PRR7 STAC SPON2 ARRDC4 COL13A1 BFSP2 MYBL2 COLEC12 SEMA6B CDCA2 USP46 VSIG4 TMEM119 ADAM9 FBP1 SMAD7 GRB10 CDK1 PER1
Column: 41598_2021_83110_MOESM3_ESM.xlsx-GSEA-GO-Unnamed_27
Caption: mononuclear cells (PBMCs) could be used to identify gene expression changes in patients following SARS-CoV-**2**  Supplementary Table 2

Genes (22): COLEC12 PBK EDN3 GRB10 CCL27 SDC4 HMOX1 DUSP4 PHLDA1 THBD NCAPG FFAR4 MUC1 MAP1B NEK2 CERCAM LDLR SLC7A5 HMGB3 FBP1 TBC1D12 GADD45A
Column: 41598_2021_83110_MOESM3_ESM.xlsx-GSEA-GO-Unnamed_28
Caption: mononuclear cells (PBMCs) could be used to identify gene expression changes in patients following SARS-CoV-**2**  Supplementary Table 2

Genes (20): USP46 TUBB6 S100A10 TMEM119 LGALS3 IL10 GADD45A CDCA2 HIC1 MUC1 S1PR2 NECTIN4 THBD DHCR24 JAG1 SLC26A5 NCAPH LDLR TNFRSF12A SPON2
Column: 41598_2021_83110_MOESM3_ESM.xlsx-GSEA-GO-Unnamed_29
Caption: mononuclear cells (PBMCs) could be used to identify gene expression changes in patients following SARS-CoV-**2**  Supplementary Table 2

Genes (18): CATSPERD PBK KLF10 NAB2 RRM2 S1PR2 S100A10 CYP1B1 MUC19 SFTPD P2RY2 ARVCF SPRED2 PRR7 CCL27 RASAL2 TMEM119 CHEK1
Column: 41598_2021_83110_MOESM3_ESM.xlsx-GSEA-GO-Unnamed_30
Caption: mononuclear cells (PBMCs) could be used to identify gene expression changes in patients following SARS-CoV-**2**  Supplementary Table 2

Genes (20): STAC SPRED2 ADGRE1 GRB10 RELL1 MAP1B SH3PXD2B COLEC12 RHOU DUSP4 KLF10 CD177 PLTP PRG2 P2RY2 GADD45A IFI27 PHLDA1 SPON2 BTNL3
Column: 41598_2021_83110_MOESM3_ESM.xlsx-GSEA-GO-Unnamed_31
Caption: mononuclear cells (PBMCs) could be used to identify gene expression changes in patients following SARS-CoV-**2**  Supplementary Table 2

Genes (15): KLF10 SHCBP1 SLC26A5 HIC1 HRH4 DEPDC1 APOA2 ARRDC4 EHMT1 TAMALIN DUSP4 S1PR2 ADGRE2 TNFRSF12A ENC1
Column: 41598_2021_83110_MOESM3_ESM.xlsx-GSEA-GO-Unnamed_32
Caption: mononuclear cells (PBMCs) could be used to identify gene expression changes in patients following SARS-CoV-**2**  Supplementary Table 2

Genes (15): INSRR CATSPERD SH3D19 NAB2 FBN1 NIBAN2 TBC1D12 SPRED2 COLEC12 JPH4 CCL27 RGS13 CDCA2 FUOM CDCA7
Column: 41598_2021_83110_MOESM3_ESM.xlsx-GSEA-GO-Unnamed_33
Caption: mononuclear cells (PBMCs) could be used to identify gene expression changes in patients following SARS-CoV-**2**  Supplementary Table 2

Genes (9): SEMA6B APOA2 DUSP4 RELL1 EHMT1 P2RY2 DHCR24 BHLHE40 GRB10
Column: 41598_2021_83110_MOESM3_ESM.xlsx-GSEA-GO-Unnamed_34
Caption: mononuclear cells (PBMCs) could be used to identify gene expression changes in patients following SARS-CoV-**2**  Supplementary Table 2

Genes (9): STEAP3 NAB2 IGFBP7 FBN1 SLC7A5 FBP1 PLTP CHEK1 SH3PXD2B
Column: 41598_2021_83110_MOESM3_ESM.xlsx-GSEA-GO-Unnamed_35
Caption: mononuclear cells (PBMCs) could be used to identify gene expression changes in patients following SARS-CoV-**2**  Supplementary Table 2

Genes (6): ENC1 TNFRSF12A USP46 RELL1 INSRR MUC19
Column: 41598_2021_83110_MOESM3_ESM.xlsx-GSEA-GO-Unnamed_36
Caption: mononuclear cells (PBMCs) could be used to identify gene expression changes in patients following SARS-CoV-**2**  Supplementary Table 2

Genes (8): CCL27 IL10 SEMA6B JAG1 PDGFRB TNFSF11 EDN3 CLCF1
Column: 41598_2021_83110_MOESM3_ESM.xlsx-Gene_family_analysis-Unnamed_1
Caption: mononuclear cells (PBMCs) could be used to identify gene expression changes in patients following SARS-CoV-**2**  Supplementary Table 2

Genes (15): BHLHE40 PER1 ID1 MYBL2 HES1 SMAD7 PRR7 JUN BNC2 ID2 NAB2 CEBPA KLF10 HIC1 ZBTB43
Column: 41598_2021_83110_MOESM3_ESM.xlsx-Gene_family_analysis-Unnamed_2
Caption: mononuclear cells (PBMCs) could be used to identify gene expression changes in patients following SARS-CoV-**2**  Supplementary Table 2

Genes (8): JAG1 ADGRE2 TNFRSF12A CD177 PDGFRB TNFSF11 THBD MUC1
Column: 41598_2021_83110_MOESM3_ESM.xlsx-Gene_family_analysis-Unnamed_4
Caption: mononuclear cells (PBMCs) could be used to identify gene expression changes in patients following SARS-CoV-**2**  Supplementary Table 2

Genes (8): HASPIN NTRK1 PDGFRB INSRR PBK CDK1 NEK2 CHEK1
Column: 41598_2021_83110_MOESM3_ESM.xlsx-Gene_family_analysis-Unnamed_5
Caption: mononuclear cells (PBMCs) could be used to identify gene expression changes in patients following SARS-CoV-**2**  Supplementary Table 2

Genes (7): PAGE5 NKX3-1 ZNF214 CCL4L2 TACSTD2 HBG1 ADGRG7
Column: 41598_2021_83110_MOESM4_ESM.xlsx-upregulated_genes-List_of_upregulated_genes_cutoff_5_value_and_1_of_log2FoldChange
Caption: Next, unbiased RNA-seq analyses were performed on RNA extracted from PBMCs from the 4**3**  Supplementary Table 3

Genes (1356): PDP2 C1orf216 ZBTB12 RMDN1 QNG1 ZNF732 TRIM61 GOLGA8M BEND5 CD109 ZNF585B GOLGA8B ADH5 ZNF491 CDC42BPA METTL2A MSH2 SPDYE3 HGD PRDX1 PHETA2 PRRG1 SCN11A ROBO1 PRDX4 USP44 TAS2R10 ITGB3 HLA-DOA TET1 ENO4 CA2 RXYLT1 CLU CD1A SLC25A4 RAPH1 CHST14 FBXO32 OCM MITF SMAD9 CENPK SPIB ADGRG6 CBR3 SLC9B2 LARGE2 TARBP1 AARS1 SLC13A4 ZNF846 KLHL14 GCSAM EDAR ZNF84 MSANTD3 SH3BGRL2 C9orf40 TSPAN13 COMMD3 MBTPS2 TAS2R50 CYB5A PSAT1 CTDSPL SYTL4 EGLN3 SACS RPL31 MYC ITGA6 LYG2 NEFL SELENOP TBC1D4 PRXL2A NENF CFAP97 NEXMIF TJP3 TCF7 L3HYPDH FCGBP CYP24A1 ZNF138 IGSF9B NOS3 HOXB3 NDRG2 PSMA8 TRIM35 CDC16 ARHGEF12 TEAD2 ZNF550 TFAP4 SRSF8 RWDD2A RAD54B MIPEP FCER1A METTL2B FAABTP RPA1 ARL13A C17orf67 TARS3 ZNF234 NT5E NHLRC4 DBP PSD3 RPS3 DYRK2 NMNAT3 ESF1 RPSA PJVK ALDH18A1 CD226 C1orf146 NUDT6 ALDH5A1 GPM6B USP13 ZNF33B RTKN2 OPHN1 TBXA2R SOX8 TXNRD3 LHFPL1 TCTN3 RETREG1 LEF1 VEPH1 RPL23A TAL1 CDH1 C1QBP ABLIM3 ZNF551 ZNF260 TSC22D1 BCL2 ZNF680 QDPR CCDC39 TMEM245 AMIGO1 LRRC36 RPL26 SALL2 NAPSA SLC29A3 TRAPPC3L PIGP ZNF418 CALD1 ARV1 MRPS18B PXMP4 MMRN1 NAV1 MLH3 GPALPP1 MYEOV DCP1B ENKUR RAPGEF5 PIGM VSIG1 HSCB RPP25 CABP5 SPRED1 ITGB5 WDR27 METTL8 ZC3H8 ZNF671 RPS29 NSMCE4A RABL2A GNB3 ORC5 BZW2 LRP11 FNBP1L ZNF154 LDLRAP1 CBR1 TCEA3 LBHD1 RPS3A PLEKHG4 CCT3 GYPE DDR1 KIF2A ZNF749 RPL35A FH SCARB1 MAP10 RIOX2 SCFD2 DENND2D MRI1 CD2 BMPR1A CARMIL1 TSEN2 ZFP3 PLOD2 FBXO25 SEMA6A ASB9 MYOT P3H2 RNF8 ARL10 ZNF607 NPM1 STRBP GATB ZWINT RPS15A ARMC3 RNF212B KHDC1 SIAE HINT2 DEPDC7 EGF MYEF2 CAMK4 SETD6 ARMC1 NR3C2 RGS6 CCDC81 MAGEF1 KCNMB4 BDH2 CATSPERE PHC1 SCAI C17orf58 KRTCAP3 GJA3 ZFP69 AQP3 TMEM14A MRPL45 C2orf81 SYT17 ZNF135 RAD50 ZSCAN20 GCFC2 S100A13 CAPS2 PRKG2 PPFIBP1 C3orf52 C17orf75 S100B ASAP3 MAP7D3 ZNF57 UMPS PPAT METTL1 RARB MPI ZNF677 ZNF721 GNAZ CARF ACER2 BTLA NUP43 SMAD1 GNPNAT1 STX2 TUBB1 PRDM11 GEMIN2 NRCAM JPH4 PNMA1 RAB6B COL6A3 GIMAP6 KRT2 DHCR24 LRRC1 MEST SNRNP25 VARS2 GLT8D1 ZNF232 SMC2 LBH EPCIP FGFBP3 GRAP2 WDR12 LACTB2 EPRS1 CD40LG SPATA6L CHEK2 C15orf61 HADH CASP6 PASK CA11 SPATA7 AK6 TBC1D16 RPS13 CD200R1 C5orf34 NME1 TADA2A ADAT2 ALDH1L2 KMO TMEM267 TIMM21 MRPS26 ZNHIT6 TMEM256 ANP32B PLEKHB1 MMAB TPD52 ZFP2 WNT16 SDR42E1 ETS1 TRO NRP1 ZNF793 ASF1A PCYOX1 ZNF568 LY9 KBTBD3 ACVR2B RNFT2 PHGDH KNOP1 DNAI4 CAPN14 TTC24 MAN1C1 IFT38 FBLN5 HPCAL4 SGCB PLPP5 ZNF891 DZIP3 USP51 POLR1B MARCHF9 SLAMF6 AMOT ZNF248 LRP12 FUT2 VSIG2 FOXRED2 SLC35F3 LIPT2 ACSBG1 STAP1 ZNF546 PARP1 TMEM200A BCKDHB RPL32 FANCE OXCT1 TTLL11 CHD1L RPL5 DHFR2 DCK RBL1 ATG9B FSTL1 RCAN3 CDC25B ARMC9 CECR2 KLF8 RIMKLB CAVIN2 ELP3 RPP40 TUBA8 ZNF879 RNF170 ZNF181 ANKRD46 ZNF343 HSD17B8 TBCEL THNSL1 CYP2J2 RNF207 ABHD14A EFCAB13 OVGP1 VANGL1 TOM1L1 PANK1 SPN SIT1 GLCE PALLD ZNF605 NIBAN3 USP54 PDZK1 ZNF785 PLA2G12A DCAF17 TSPAN33 LCK BIVM GRB14 SIRPG ATP23 DPY19L4 ZNF133 SLC18B1 APOLD1 C14orf132 HSPA8 DNAJC24 ZFP28 BICD1 LOC728743 C10orf143 CCNB1IP1 GIMAP7 RPUSD2 SPDL1 ZNF883 NEXN PPBP RFPL2 ZNF304 ASB16 CERKL VPS45 ENAH HAUS1 APBA1 PRKCA PDLIM1 ZSCAN5A HAVCR1 TRIM2 PRTFDC1 GSTA4 ZNF253 GPR180 LRRC7 CDC14B RGMB ZNF584 ZNF665 TATDN1 LDHB GINS1 SPAG8 CALB1 BSN BCL7A HKDC1 DYTN ITGA2 SLC22A23 CLNS1A GNAI1 FBL CENPQ AQP10 BRD3OS RBFA DCLRE1A SPIN2B RPS18 TSNAXIP1 CYP2S1 FAM24B SLC46A1 PRKAR1B HSF5 TAS2R5 ACKR3 ZNF439 THNSL2 PTCD2 LARS1 CRYZ PROS1 ZNF302 LSM11 GMPR MEF2C AKAP19 MOXD1 XYLB PLCE1 ALDH3A2 SNAPC3 ARSK HEMGN ZC3HC1 ZNF30 SLC35B4 WNT2B MDGA1 ZNF471 GNB5 FAM120C PDCD7 ZKSCAN7 CXXC4 BCS1L TRNP1 BBS2 ZNF74 ANKRD16 KCNH8 EEF1B2 PIGW MIS18A IKZF2 C18orf54 GAS2 OSGEPL1 PDE9A UBXN8 CD3E UQCC5 F2RL3 DHRS11 LRIT3 PTPRO SCML2 TMEM176B RPGRIP1L ZBTB46 TMEM186 AK3 RASGRF1 SLC38A6 LY6G6F TMOD4 PTK2 SCOC PLEKHH2 ZNF283 CDIN1 TMPO TMA16 MKS1 BET1 KICS2 MAL WDR11 CPNE5 DPH5 COX10 MRPL34 NIPSNAP3B ZNF724 SEC14L5 ALKBH3 ZMYM1 SYNPO MKRN2OS LAT NAP1L3 FNDC8 FAM81A FIGNL2 ALS2CL ZNF578 FXN TSPAN5 INCA1 SHF RPL14 SPARC LTBP1 LIN9 PKIG MRPL24 GTF3C3 C20orf96 ITGA10 LAMC1 KATNAL2 TMEM177 CACNA2D3 PON2 ACSL6 VIPR1 GPA33 GTF2H5 AKAP3 NUDT12 RPL29 MAPDA FAM229B OAZ3 CELSR1 MRPL19 RSAD1 EHD3 C10orf88 RPL11 CHI3L2 SBSPON MCUR1 RPS27A QRSL1 CMKLR1 MTA3 CDCA7L ARMCX1 GUCY1A1 RPL10 HLTF AVPR1A UNC45B CRACD PGRMC1 ZNF610 MAGEE1 ZNF573 WASF1 E2F5 CSTF3 KCNIP2 GTPBP3 LHFPL6 WDR77 FAM221B C6orf52 SMIM30 ZNF32 PRKACB RGS10 ENPP1 IL7R AK5 RAB9B MCM3 ARHGEF9 ZNF202 LDAH ZNF681 TUB DPH6 ZNF563 GATM CDC7 AGPAT5 PDE7B ULK2 GEMIN6 RIC8B ZBTB4 CD3G DCAKD FANCF KRT10 ABCD2 GP5 SETDB2 NLN TTLL2 ZNF782 SPRYD7 MNS1 ZNF525 NUDT7 ATP8B1 ITGB1BP2 IMP3 EEF1E1 ZNF660 HGH1 DAAM1 GIMAP8 FKBP7 C2orf92 ACYP1 RPL13A SOX12 CDHR3 MCOLN3 FAM184A IFT22 SERPINH1 SDAD1 LRRC63 ZNF354C ANXA6 PDE3A ADAMTS6 BBS10 ZNF662 CATSPERT SUN1 LMLN PCDH9 TMEM42 ATIC ZNF23 SLC8A3 AXIN2 DYRK4 CCDC106 TBC1D31 ZNF41 ZNF678 NIPAL3 ZNF285 ZNF792 STXBP4 POP1 USP45 PRSS23 ZNF233 KRT18 POLR2H ZKSCAN3 ZNF696 EID2B CEP41 AASDH SMIM10L1 PLLP UNG MAGI2 FBXO4 GDF11 SUV39H2 PCGF6 ELAC1 HOMER2 IL24 SPAG16 TMOD1 ARHGEF4 DMAC1 GUCY1B1 CD1C RDM1 ENDOD1 IKZF3 SLFN14 NEIL2 PRAG1 ZNF530 EXD2 CHIC1 PAQR8 DNAJC11 TRIM32 FAM153A IGIP SH3TC2 CBX5 PODXL2 SMYD2 ARHGAP6 MMD AMDHD1 MRPL58 MND1 ZNF251 TMEM40 ADAM21 OR13A1 EPB41L2 CPED1 C12orf75 PTCRA BCDIN3D RNASEH2B TMEM182 RPL37A WDCP RPL22 HSD17B3 PDE6C FSD1L FHL1 GDF9 ZNF577 GPRASP3 CROT ZNF404 TMEM225B CTTN DNM3 ZW10 BCL11B LPAR5 SOX4 PCYT1B CYP2U1 DNMT3B ZNF69 AKR1E2 RBM45 RPS6 ZNF112 DYNC1I2 B4GAT1 TYSND1 RPS12 ZNF623 PRIM1 IMMP2L CD72 RWDD2B TESPA1 ALDH7A1 ALG8 GARNL3 COX7C ATF7IP2 AFAP1L2 ZNF441 PLAG1 ZNF257 ZFP62 RNASE4 SEPTIN10 KCNA3 APEX1 TDRP CYP3A4 CSKMT SUPT3H SLC24A5 SRD5A1 BEX3 LEAP2 CLYBL RIC3 BCL11A ZIK1 FTCDNL1 AEBP1 FHIT TMEM220 PAWR TSHZ2 CRTAC1 SERPINF1 PARM1 ABI2 SYBU SIGLEC6 MCF2L EML5 ZNF175 RFXAP ZNF566 NPIPB6 TAS2R14 SLC26A2 TMEM176A DET1 FCRL2 ITM2A TLCD4-RWDD3 HNMT ZNF229 TEX14 EPHX2 TYW3 PCYOX1L ANKS6 PIWIL2 ZNF670 DGKK ZNF559 TFPI ENO2 POU2AF1 ANGEL1 UTP14A SOAT2 SRD5A3 NIPA1 GIMAP1 CCDC152 HHLA2 ABCA9 ATP6V0E2 TIFAB GLYATL1 PKIB FAM86B1 EHHADH ENAM THEM4 TRAF5 RAD51C CNKSR1 ZNF334 ZNF510 ZNF594 CPOX AKR1B1 CARNMT1 GTF2H4 TRIM40 GRIK4 MDFIC TAS2R20 PLEKHA1 PRELID2 CRLS1 NOG ZNF514 KNG1 ZNF649 SERPINI1 NREP EPM2A SLC26A3 THSD1 STMN1 MAP3K7CL HABP4 RHOBTB1 CRYGS FKTN BOLA1 RRS1 CA13 EHF RPL6 ELOVL3 RPS23 SLC25A15 RAB27B ZNF658 TRABD2A TCF4 LIAS ZNF235 FGF9 DOCK9 ECI2 CD1B ZNF470 SH3BP4 CCDC34 ZC2HC1A BACH2 MTARC2 RASSF6 LAMP5 ZNF589 FAM227B TUBGCP5 RPL7 MTERF3 CD79B JAM3 UPF3A TMEM106C TDRKH DPP4 GTF2H3 PVALB PARD3 PEX11A HLA-DQA1 IL17RB FN1 ELOVL7 ZNF780B INPP4B MBLAC2 ZFP14 DENND5B WDR31 GNG11 ICE2 CILK1 GPR15 ARHGAP32 MRPS31 KCTD1 TMEM117 COL19A1 PHF6 NUDCD2 TRIB2 KCNIP4 SIM2 PROX2 LIPH PAIP2B DYNC2LI1 ZNF572 ARMCX2 DCANP1 DTWD1 MS4A1 ZNF544 APCDD1 MTX2 LRPPRC PKIA ZNF337 ZC3H12B RAP2A NLE1 NMT2 HOOK1 TMTC4 ZNF367 ZNF860 ENOSF1 PMS1 MYLK IFTAP TCTN2 LRRC69 PTPN14 ZNF420 TAS2R31 MAP2 DIMT1 GAS1 ZNF19 ANKH ALG14 KLHDC1 MORN4 COQ5 TCF19 ABCB6 THEMIS TRPC1 SCAMP5 CALCRL MYCL ZNF786 GALNT12 ZNF596 HEATR3 ACTL6A CETN3 ZNF225 UCK2 IRS1 CD3D SETBP1 CD22 PKD1L1 IRAK1BP1 ZNF532 THAP2 PBX1 KLHL3 GSPT2 C21orf140 DNAAF2 BCAS4 MACC1 TCL1A EPS8 ZNF582 ZSCAN2 NAPEPLD LGR4 RECK ZNF132 LRRC8D TRMT13 FZD6 ZNF664 ERCC4 DDX11 ACADSB ZNF311 ARL4D DPH2 BACE1 P2RX5 ZNF280B PF4 SSRP1 MOSMO SLC25A23 FAM171A1 GCNT4 EIF3E VKORC1L1 NELL2 MECR POGLUT1 CNPY4 MTNAP1 TRIM10 ZNF354B SFXN2 FOXM1 MRS2 OSBP2 DNAH12 AGBL2 COX11 PURA GOLGA7B SLC2A11 C1QL3 IQCK CUX2 BLNK HIRIP3 FCMR FAM241B ZNF347 ZNF790 JHY MGST3 PACRGL SPIN3 MSANTD2 WDHD1 SYNJ2BP ZNF485 RPL34 DRC11 MAGOHB ATG4C MORC4 MRPL35 COBLL1 ZBED8 LCMT2 EPDR1 FAM3C JRKL MINPP1 ZNF569 FBXL16 CCDC144A C5orf63 PKHD1L1 RAD51D ZNF382 SNX22 SFXN4 LRRIQ3 ZNF772 RGS17 ZNF850 TIMM8A LIMA1 CTTNBP2NL RAB30 GIPC3 MAGEH1 PMEPA1 CHMP7 NDC1 PMEL NOP56 CA8 TRIM58 NUDCD1 TCEAL8 LMO7 MRPS25 NLGN2 ZNF549 SNCA REXO4 KLHL42 AFAP1 ZNF223 CYFIP1 ZNF711 NOC3L ADAM23 ZNF599 TNFSF4 MACROD2 PEAR1 RTN1 SPEF2 ABLIM1 FBXO15 CEP76 PRKAR2B TAS2R3 SKAP1 VWA5A NPR2 ITGB3BP TBCCD1 CD1E ZNF502 PLPP6 ESAM THEM5 ZNF345 DAB2 KIF5A FMO4 ITK HMGN3 PPM1K NIT2 HECTD2 PTPRK ACADM CFAP161 LIX1 ZNF197 CYP4V2 EEF1AKMT1 TOP6BL MEIOC PTER STX19 PUS7 SLC16A10 ZNF575 RUVBL1 WWC1 NT5C3B KLC3 ZNF667 HDDC2 TSPYL5 GOT1 ZNF239 CENPI GPAM MRPS33 CELSR3 TACR1 FZD1 CAMSAP2 DDHD2 DNAAF10 ABCC4 PHB1 MTAP SLC16A7 PEG10 CMAS LRRN3 RPS27 TMEM8B RHEX PTPDC1 MARS2 LRRC66 NPTXR ACAA2 CXCL5 ANK1 CLEC10A EARS2 ZNF221 SMARCAD1 RNF212 CRIP3 CARNS1 ANKEF1 SEMA4G MRM1 ZNF737 RNF157 CEP70 NT5C1B TMEM25 ZNF287 AGMAT ZFAND1 NAALAD2 CEP126 EXTL2 BANK1 GRSF1 BPHL IMMP1L TAMM41 MOB3B BEND2 UTS2B MFHAS1 ZC4H2 PEX5L ACAD11 NPIPA1 TAS2R4 PAX6 ZNF528 DUSP19 IARS1 MMACHC SLAIN1 CMSS1 HEMK2 DTD2 MRTO4 PREPL ANKDD1B AFF3 PHOSPHO2 PPP1R3E NNT PNPO ALDH1B1 MYO5B SUSD4 RYR2 CR2 RPL9 TCEAL1 SLC26A7 RPL13 NUDT9 CDCA3 KLHL32 FAXDC2 PALB2 FCRLA ZNF146 GTSF1
Column: 41598_2021_83110_MOESM6_ESM.xlsx-downregulated_genes-List_of_downregulated_genes_cutoff_5_value_and_1_of_log2FoldChange
Caption: The CF patient demonstrated significant differences in expression for approximately 4670 genes (Supplementary Table **5**)  Supplementary Table 5

Genes (22): BMP2 SOCS1 AKT1 SOD2 CSF1 SFN SLC6A8 IRF1 VEGFA ALDOA MAP2K3 RAP1GAP LSP1 B4GALT1 G6PD MYH9 ITGA7 JUNB FURIN SEMA3B BTG2 LAMP2
Column: 41598_2021_83110_MOESM6_ESM.xlsx-GSEA-hallmark-Unnamed_6
Caption: The CF patient demonstrated significant differences in expression for approximately 4670 genes (Supplementary Table **5**)  Supplementary Table 5

Genes (25): G6PD SFN ELOVL5 FAS PIK3R5 MXD1 GSN LPIN2 DDIT3 RIT1 IRF7 BHLHE40 SQSTM1 QSOX1 IDI1 RIPK2 PDCD4 INSIG1 IL4R ELL2 PLAUR TAP1 KIF1B TXN TGFB1
Column: 41598_2021_83110_MOESM6_ESM.xlsx-GSEA-hallmark-Unnamed_7
Caption: The CF patient demonstrated significant differences in expression for approximately 4670 genes (Supplementary Table **5**)  Supplementary Table 5

Genes (28): TAP1 SKAP2 IL1B KLF4 TPST1 CSF1 GLA DNAJB9 FOS PLSCR1 TXNRD1 CXCL1 ELOVL5 FOXO3 DDIT3 SIRT2 BTG2 ACSL1 HMGCS1 SOCS1 ARHGDIA BMP2 PPP1R15A IL15RA ABHD2 BHLHE40 ALDOA TGFB1
Column: 41598_2021_83110_MOESM6_ESM.xlsx-GSEA-hallmark-Unnamed_8
Caption: The CF patient demonstrated significant differences in expression for approximately 4670 genes (Supplementary Table **5**)  Supplementary Table 5

Genes (26): CCRL2 IFNGR2 TNFRSF1A BMP2 DDIT3 ATF3 BHLHE40 MVD SQSTM1 ARF1 ICAM1 CA12 ALDOA MYH10 LAP3 IDI1 FAS SOD2 BTG2 SGK1 P4HA2 MMP9 PIM1 SVIL IFNGR1 RRP12
Column: 41598_2021_83110_MOESM6_ESM.xlsx-GSEA-hallmark-Unnamed_9
Caption: The CF patient demonstrated significant differences in expression for approximately 4670 genes (Supplementary Table **5**)  Supplementary Table 5

Genes (29): PPP1R15A IRF1 ELOVL5 NFIL3 SLC6A8 JUNB MYH9 INSIG1 TLR2 FOS PFKFB3 PLAU GRB2 ETF1 SLC6A6 MAP2K3 RHOF BTG2 TGFB1 ATF3 PRDX5 IGF2R IRF7 GPR65 KCNH2 GCH1 UBE2D3 PSMB9 TALDO1
Column: 41598_2021_83110_MOESM6_ESM.xlsx-GSEA-hallmark-Unnamed_10
Caption: The CF patient demonstrated significant differences in expression for approximately 4670 genes (Supplementary Table **5**)  Supplementary Table 5

Genes (30): BCL10 GCH1 PLAUR ATF3 RIT1 CSF1 GLA LAMP2 KCNH2 CCNG2 TXN TNFAIP3 FSCN1 IER3 GADD45B SOCS1 TAP1 TSG101 ACTN1 NFKBIA CA12 SLC6A8 MT2A ITGB4 IL4R PIM1 IFI30 FURIN P4HA2 SLC2A3
Column: 41598_2021_83110_MOESM6_ESM.xlsx-GSEA-hallmark-Unnamed_11
Caption: The CF patient demonstrated significant differences in expression for approximately 4670 genes (Supplementary Table **5**)  Supplementary Table 5

Paper: PMC7895922 (part 1 of 6)
